Paper: PMC11992139
Gene lists read by software from the paper's tables and supplementary files (Rummagene). Names were converted to human gene symbols, whatever the organism studied; row order is not kept.

Column: 41598_2025_97604_MOESM5_ESM.xlsx-Table_S1-Table_S1_Hypoxia_and_Senescence_related_genes
Genes (1317): SNRNP200 MPO NR2F2 UCN2 RAMP1 FOXO4 POMC CCR7 KEAP1 TGFBR3 TFF1 SFTPC PSMD6 HLF FBXL14 CD24 ADO EIF6 UGP2 TLR4 CX3CL1 PPP1R10 LEP PLAT CAPN2 KLF2 LEPR PTK2B NUDT1 BDNF HIGD1C CCL20 KRAS TRPC6 DNASE1 FKBP1A CYCS IL10 NKX3-1 IGF2BP1 EPAS1 F12 SLC9A1 PGK1 STAT5A SERPINF1 UCN3 CAPN1 NOTCH4 HAMP IL33 PPP1CA SIRT6 CCL2 PIK3R1 BACE1 EEF2 RBX1 TSC2 LOX PRDX3 CD274 ABCC8 ID1 PSME4 VLDLR KDM3A PLD1 KLHL20 PRMT5 PDLIM1 ITGB1 DDB2 SLC12A2 CCNA2 HK1 NPPC CFLAR STK26 IRS1 PLIN2 HNRNPA2B1 HSPA9 ANGPT2 CHRDL1 MMP12 MCM6 FOXM1 PGF DIO2 PPARG ENDOG HTR2A USP28 CDK7 CEMP1 PDCD10 CYP19A1 POSTN CD40 ATR WSB1 PIAS4 P2RX7 PMAIP1 CSK KCNMB1 CGB5 PER2 SLC16A7 WWTR1 CYP3A4 MAP2 RAF1 WDR5 KDR CCL28 PRSS23 COMT HJV EGLN1 TMPRSS2 NDRG3 MAP2K6 FGFR3 NMBR NCOA3 MAG CXCR2 TGFB2 FABP4 PIM1 FOSB PDIA2 MTOR EGFR SMAD4 UBE2D1 EIF4G2 POR SLC1A2 FBL OPTC HMGA1 APLN KCNMA1 ICAM1 PSMA7 FGF8 SOD3 NFKB1 SMAD2 SYP BECN1 RPTOR LONP1 PRKG1 PSMA3 EGLN2 JAK3 MAPK8 FURIN ISG15 IDH1 MICA PRKDC PSMD9 BSG CD40LG MAP2K2 PSMC3 ZEB1 SOX9 ALAS2 PPP1CB IFNG VEGFD FN1 INS CSNK1D ARNT CALR P2RX2 LCN2 PLA2G4A XIAP STMN1 EIF4E2 ARG2 CYGB SCN2A HSPA4 RGS5 PLA2G6 BAD NR3C1 NR4A3 PSEN1 ITGAM ARNT2 NFE2L2 AURKA ILK CCL26 IDH2 SLC6A4 SDHC CHAT NOL3 HSP90AB1 BOK DDR2 NODAL TRAP1 SDHB AVP ALPP REST PFKFB2 ATF4 TPM3 PSMB7 F2RL1 PTPRZ1 SST KPNB1 TMBIM6 RPL8 TP73 AQP3 SFTPB SELP NOTCH3 MMP13 JAK2 TERT SLC19A3 KLF4 VASP SLC8A2 PIK3CG KLF15 PSMC4 NCBP2AS2 FGF2 GSR CTRL PSMD7 PSMA2 HTR2B PLAU NF1 INHBA CD59 CA9 MMP14 BACH1 ANG GSTP1 SP3 CTBP1 MT-ND1 ERO1A MAP2K4 VHLL SEM1 VWF RWDD3 GSK3B SLC16A3 F2 DNMT1 NGF SELE RPS27A CDKN2A VHL VASN RAC1 CHCHD2 GSK3A NDRG1 RGCC EHMT2 ADORA2A DDIT3 CHEK1 TOP3A AGO2 UBB JUN TREM1 EIF2AK4 PTK6 SOX2 NOS2 TNFSF11 AHR RPL3 TSC1 MST1R GREM1 TRPA1 ELK3 IGF1 ID2 FLCN NDNF IL13 PSME1 PDHA1 CBS GAPDH KIT PCBP1 HSPA8 IKBKB SERPINB5 OXT PSME2 NFATC3 CAPG HIGD1B TIMP2 PSEN2 CRH COL18A1 ATP2A2 PTEN SUMO1 RUNX1 SETD2 NQO1 COL10A1 PARK7 PSMB5 MAT2A GDF15 KCNK3 RGS2 NKX2-1 NTRK2 RECK KNG1 SLC1A5 CALCRL EDN2 HIGD1A ADM2 TNKS2 KCNJ5 CASR APBA3 SPON1 KCNB1 XPO1 FH ATP7A PDGFA VIM S100A11 JAK1 FGF7 UQCRB NRAS DNAH8 ELAVL1 CYB5R3 NPAS3 AGTR1 NOX1 BAK1 SORL1 ORAI1 PML PRKCZ BGLAP RGS4 SIRT3 BCL2 FMN2 CCR5 SMO SLC7A11 SMARCA2 ELK1 BMP4 DICER1 NPEPPS DRD3 VIP SIRT2 TLR3 KAT2B FSTL3 CSF2 BNIP3 NEDD8 TXN SCG2 HILPDA USF2 ITGAV RYR2 NOX4 TSGA10 PAK1 ATM CDH1 MYH9 SEMA4D ADCYAP1 RPA1 MSH2 PDP1 ELOB MYCN CYP24A1 EIF4G1 GRIN1 GLUL GATA6 NBN PLAGL2 IGF2BP3 RPS6 CXCL12 TNFRSF10B DKK1 SPRY2 ERRFI1 CCL3 VTN EPOR NGB PIK3CB INSR PSMB1 ATG9B TDRD9 CCN2 UCP2 CASP8 FOXO1 TP53 TF NEU1 PSMB6 OGDH TET2 IL18 CCAR2 MT2A GATA1 HGF PKM SIAH2 FGF11 MAP1LC3A PDGFB GFAP ITGA5 EDNRA APAF1 HNRNPA1 TRIP11 LOXL1 SMAD3 OGT IL4 CREB1 ABCB1 NRP2 TLR6 YTHDF2 CCNG2 ETV4 TSLP SNU13 AGR2 ADAM8 USH2A ALDOA SFPQ PTPA RORA DNM1L KCNJ11 P4HA1 ACO1 TXNDC5 EGF CKB CXCL10 ALB MBP SERPINE1 IFNA1 DNAJA2 TGM2 UBE2N GYS1 JUND OPRD1 ING4 ULK1 P4HTM PPARA FLT4 ALKBH5 BRAF MAP3K7 KCNH2 MDM4 KLF6 ALOX15 TRIM22 ATG16L1 HDAC7 RYR1 HSP90AA1 TRPM2 SOST AQP4 STC1 TP63 RHOT2 TRPC1 ALOX5AP MYC PDK3 LCK SKP1 NANOG EDN1 MVP SLC16A1 H4C16 PDPK1 PPP2CA STAT3 CITED4 NTN1 MCM7 POLR1C STAT1 ROBO4 SLC16A4 GLI1 TWIST1 TUG1 NLRP3 ACE2 ENTPD1 TAL1 MAML1 AREG UCN ERCC1 TXN2 ZFP36 DIO3 KDM4B BNIP3L IREB2 SLC11A2 CCNB1 PSMA5 STIM1 THBS1 KCNA5 GPI LGALS3 PDE4A RHO TUBB AR BID HSF1 RUVBL1 DDIT4 NPPA CXCL8 BMPR2 APP E2F1 TNC PXN NOP53 CXCL6 CHI3L1 CTNNB1 PRKCB DAPK1 CXCL1 GHRL PROX1 TARBP2 VCAM1 HIPK2 NPM1 ESR2 WTIP LRP5 ADORA3 MAP1LC3B ZFP36L1 AGER SLC9A6 DLL4 PRKAA1 SLC29A2 IGFBP1 SLC17A5 PCK2 ELF2 C5AR1 WDR83 CDC6 CEMIP MUC5B NDUFS2 EFNA3 PTPN1 PRMT1 S100B HBB CHKA BBC3 SDHA IL7 FMR1 ANXA2 PPP1R12A ANGPT1 NRP1 IL1A YAP1 PTGS2 BHLHE41 CXCL2 MAP3K1 BIRC5 DNMT3A CD55 ASCL2 ETS1 CYP1A1 UCHL1 TMSB4X DFFA EGR1 PSMA1 PPP1R8 RPS6KB1 CITED2 ACVRL1 AKT1 PSMF1 PRDX5 ENO2 BAG1 HIGD2B FOS CAMK4 CGA OPRK1 TNFSF10 HMGB1 USP19 CTSB SUV39H1 THBD PSMB2 CEACAM1 ITGA6 PSMD13 HSD11B2 TAGLN TNFRSF10D GADD45A MAGED2 SLC1A3 CUL2 AJUBA GJA1 NCOA1 NOS3 PROK1 MT-CYB CEBPA CYP2J2 NR1H2 NCOA2 PTPRB COL3A1 PFKFB3 BMP2 OS9 HDAC5 ADAMTS1 DUSP2 EIF2S1 TLR9 SPHK1 VDAC1 AFP PRDX1 PRKAB1 TLR7 CYP2S1 TWIST2 RBPJ AGT MECP2 ANXA5 SFTPA1 CYB5A SQSTM1 IL20 HDAC2 PFKL RELA CASP1 SFTPD CSNK2A1 HCRT IBSP PLAUR CDC25A SUV39H2 P4HB FLNA PLCG1 SMYD3 ABCG2 IL11 NT5E HPSE REN HSPB1 LIF BMAL1 PSMA8 FOXO3 TKTL1 NES SLPI IL17A USP20 OTUB1 PDK1 PIGF UBE2T TET1 EIF3E BTRC WT1 STAT5B RHOB ISCU E2F3 IGF2BP2 HMGCR RBM3 MYOCD XDH MAPK3 CTSL HSPG2 ATP1A1 ESRRG UBE2D2 CXXC5 TET3 PSMB3 KDM6A BLVRA APEX1 CLU GLUD1 TCF4 LAMTOR1 FABP1 TRPM7 CDC42 SRC UBE3A CACYBP EZH2 CA3 PARP1 MITF DYNLT1 YTHDF1 RAMP2 HBG1 SELL PSMB9 MAP3K5 TXNRD1 TAC1 NONO YY1 G6PD TGFBR1 HSF2 XRCC6 EZR DDAH1 KRT18 HNF4A FLT3 MMP9 CPT1A ACKR3 HDAC9 MAP2K1 KCNJ8 HYOU1 CCT5 CEBPB APLNR PRKCA AKT2 PPARD ADGRD1 FGFR4 PSMD14 DYNC1I2 NPPB POU5F1 PPARGC1A CDK5 CDKN1A PRNP PSMA4 TRIB3 FGF9 PTGES3 PHLDA2 NPTX1 ADAM10 PSMD10 CUL3 NEDD9 SYK SART1 MAPK12 NOTCH1 KLK3 CREBBP TJP1 PRDX6 PCK1 MB NRG1 IGFBP2 GH1 C19orf33 CD248 MMP1 USP22 CHRM1 PSMC5 HNRNPL SHH ERBB2 HIGD2A CDK1 GPX1 PSMB10 ATF2 NCOR1 CAV1 ANXA1 ADORA1 UCP1 TFAP2A ADAM17 FKBP8 MAPK10 FASLG PSMD4 CDKN1B ITGB3 SPTLC1 TNFRSF10A IRF3 CCL5 PROM1 SESN2 CD38 NFAT5 TNKS CYBB SNAI2 ITPR1 DGKQ MAPK7 XBP1 APOL1 DRD2 HK2 VEGFC SARDH ITGB2 PDGFRB CDK4 GBE1 CD36 ATG5 HIF1AN ERVW-1 ACTB EIF4EBP1 ROCK1 CIAO3 ADIPOQ PPP5C PINK1 BMP6 IGFBP3 ANGPTL4 BRCA1 ERCC6 CASP3 CARD16 CDH2 PECAM1 MAPK1 DEPP1 PSMC6 MUC1 MKI67 TYK2 GRN PTGIS EDNRB TIE1 BIRC3 MANF SOD2 FLT1 CRP CHRNA7 ACAN HMOX2 HDC PSMA6 YBX1 SIN3A FUNDC1 UBC JUNB CA2 SPINT2 CCT2 TFRC CCL4 ESR1 TFAM SDHD TH PTK2 SAT2 SP1 NTS PLK3 CDH5 RACK1 PIN1 PRKN PSMD3 RET AQP1 MAPK14 CLDN3 XRCC5 NAA10 IVL HMOX1 SHC1 SF3B4 ERCC3 NOS1 MAP4 HDAC1 F3 HBG2 ELOC HSPD1 IL1RAPL2 ROCK2 PLEKHN1 COX4I2 GANC EIF4E RSF1 LDLR TGFB3 ENO1 NAMPT DDB1 CAD WDR26 TLR2 UCP3 NDP ACACA TGFB1 MGARP AIMP1 ZNF408 LGALS1 RETN VEGFA SREBF1 KLF8 PIK3C2A NPY AK4 CCND1 PSMB4 HUWE1 TAGLN2 P2RX3 SRF PSMB8 SIM2 TXNIP SLCO1B3 DPP4 IL6 PSMD8 MT3 CR1 RFC2 ASS1 SNAI1 PRKCE FBXW7 FOXP3 LYN SLC8A1 AKT3 H3C1 NRF1 ADRB2 DRD4 ELANE UBE2I COPS5 NR4A1 SOCS3 TGIF1 PRPF19 IFI27 SLC29A1 PTGER1 EPO ZEB2 P4HA2 CASP6 FGFR1 DDX3X CHGA PSMD12 PTGES DUSP1 STK11 NDRG2 CDKN3 PSMC2 CS WWOX SPP1 HSPA14 MTDH CD34 STUB1 CCN3 HSPA1A SLC2A4 CFTR PVALB CD8A COL4A2 LTA PTGS1 SPARC SIAH1 HES1 USF1 TMEM204 FAM162A HIF3A HDAC6 BRCA2 RNF4 ROR2 HIF1A ADORA2B MMP3 PLD2 PRKCD MTA1 VRK2 HDAC4 IGF2 POU2F1 FASN CASP7 APOLD1 RELB MCL1 MET MELTF FBN1 SMARCA4 RHOA ABCA1 H2AX FSCN1 ENG RB1 EGLN3 CCL11 PSMD1 KMT2A ABCC1 NDUFS4 CEBPD RPSA BHLHE40 GSDMC NTRK1 SLC38A2 CIRBP SOD1 KLF5 DIPK2A AKAP12 TM9SF4 PSMD2 PSMC1 SLC2A1 MMP7 CLOCK FGF4 LDHA YWHAZ CAT MYL2 APOE HSPA1B PSME3 CBFA2T3 TYMP NOTCH2 COL2A1 GPT ATF3 DAXX S100A4 SMG1 FOSL2 MUC5AC ERN1 MAPK9 CHEK2 BCL9 NGFR GPER1 ZNF195 WNT1 BCL2L1 UGDH TGFA SLC38A1 MME MMP2 TRAF6 ILF3 LAMP3 CP PRKAA2 SENP1 PSMB11 TNF GCM1 NFKBIA PPIG KCNK2 KPNA1 BAX PSMD11 MDK EP300 HGFAC STC2 BCL2L11 SCD PDGFRA PSMD5 HBEGF LATS2 BMAL2 IL2 DUSP19 CASP9 PTBP1 MAML3 IL1B MTF1 IFNB1 CSF3 FOSL1 ODC1 TKT TEK TOP1 USP7 CSF1 FAS AXL PLOD2 PLOD1 TPM2 HSP90B1 ADCY10 UQCRFS1 ADA EIF2AK3 RUNX2 CA12 TSPAN12 PIK3CA MDM2 HP1BP3 ADM KDM1A MMP17 MIF PTPN3 SIRT1 RUNX3 CD44 CX3CR1 GATA2 USP10 ANGPT4 MSR1 ALOX15B PLAGL1 HNRNPM LIMD1 SEPTIN9 CCN1 LRP1 SLC2A3 FZD4 TIGAR UBE2D3 PFKFB4 FADD IGF1R MAPT RIGI EPHA3 TUFT1 KITLG MFN2 AIFM1 VEGFB HSPA5 HLA-G UBA52 CNOT1 DCD BMI1 GNAS CXCR4 LMNA NPAS1 TUBB3 TIMP1 NDN TMPRSS6 COL1A1 PPP2R1A DLK1 ATAD2 ESM1 HAVCR1 TRIM28 PHB2 ACE DDIT4L ESRRA SLC8A3 LOXL2 COXFA4L2 HDAC3 SNRPD1 MLH1 MXI1 FGFR2 COL1A2 CALCA ARG1 CDK2 TFF3 RBBP7 GAP43 PCNA ATG12

Column: 41598_2025_97604_MOESM5_ESM.xlsx-Table_S1-Unnamed_1
Genes (306): PTPN11 BAK1 TFAP2A AGTR1 STAT3 IL7 FLT1 MAP3K5 HDAC1 UBB ZMPSTE24 PRDX1 MED1 APOE HIC1 TP53 SIRT1 COQ7 EGR1 PTPN1 TP53BP1 HIF1A MAPK9 STUB1 JUN NFKB1 TOP1 SHC1 TCF3 GSK3B HOXC4 CDKN2A CDC42 SUN1 YWHAZ EPOR RGN UCP1 IL2 IGFBP2 BRCA1 RET TOP2B HBP1 CREB1 MAPT HTT PSEN1 IL7R HSPA1A SOCS2 HELLS EFEMP1 SPRTN SERPINE1 PPARA TOP2A POU1F1 RPA1 TRAP1 CETP CHEK2 NCOR2 GDF11 RECQL4 ABL1 DBN1 ERCC1 POLB BLM BUB3 LMNA PPM1D PDGFB SIRT7 C1QA A2M KL SIRT6 NFE2L2 BRCA2 NGFR H2AX APTX MAPK14 MDM2 EPS8 AKT1 TP63 EP300 INS HSPA9 UBE2I PPARGC1A TERF1 SOD1 PDGFRA SP1 CCN2 FAS EGFR SIRT3 PCK1 IRS2 HSPD1 SIN3A ATR PIN1 HSPA1B HSPA8 HOXB7 NR3C1 BUB1B PTK2 XRCC6 IL2RG IGFBP3 ERCC2 MSRA VEGFA GPX4 AIFM1 IGF2 JUND TXN BMAL1 HSP90AA1 HMGB2 TBP CNR1 PPP1CA UCP2 DLL3 MT1E MLH1 PTGS2 EEF2 BMI1 RAD52 CSNK1E CTF1 FOXO3 GHRHR FGF23 XRCC5 STAT5B LRP2 POLA1 IGF1 PTEN KCNA3 PMCH XPA SNCG NCOR1 SQSTM1 NRG1 TERT GSS GCLM IFNB1 PIK3R1 EGF ERCC5 RAD51 ESR1 FOXO4 SDHC EMD CEBPB IRS1 MXI1 NOG MXD1 GRB2 GRN FOXM1 PRKDC ERCC6 STK11 EEF1E1 LEPR BCL2 CLOCK GSTP1 NGF NUDT1 DGAT1 PROP1 FOS STAT5A ELN CDK1 SOD2 CEBPA ATF2 VCP FGFR1 MYC SSTR3 APEX1 JAK2 SST PIK3CB PYCR1 MAX HSF1 HTRA2 IKBKB CLU SLC13A1 PIK3CA AGPAT2 S100B TGFB1 MT-CO1 BDNF GSK3A CDKN2B TERF2 EEF1A1 ADCY5 PPARG PEX5 FOXO1 RAE1 GPX1 ERCC8 EIF5A2 PLAU PRKCD GSR ERCC3 HRAS APOC3 TPP2 TAF1 LMNB1 DDIT3 NBN NFKB2 SUMO1 ATM IL6 ERCC4 PARP1 RB1 POLD1 TRPV1 IGF1R UCHL1 NFE2L1 PRKCA CCNA2 PDGFRB FGF21 HMGB1 GHRH PAPPA E2F1 CDK7 CISD2 ATP5PO HDAC2 BSCL2 NFKBIA POLG PCMT1 GCLC TP73 LEP WRN BAX CAT FEN1 MAPK3 GSTA4 PTK2B HDAC3 ERBB2 ARHGAP1 CTNNB1 TFDP1 TNF PDPK1 HESX1 MAPK8 GTF2H2 AR PLCG2 CDKN1A MTOR RELA RICTOR MIF GHR PCNA PML PON1 CREBBP TOP3B GH1 CACNA1A INSR APP UCP3
